Paper: PMC5468005
Source: Rummagene, which extracts columns of genes from supplementary tables. Genes are given as human symbols even where the study used another organism, and not in the table's order.

Column: PATH-242-140-s008.docx-0-Symbol
Caption: upregulated and top 100 downregulated genes in AFMCs is shown in supplementary material, Tables **S2**  Table S2 Top 100 upregulated genes in RNA‐seq data  Click here for additional data file
Genes (95): ABCB4, ADM2, ANXA10, C5AR1, CCL3L3, CD52, CD69, CLEC7A, COL6A3, COXFA4L2, COXFA4L3, CSF2, CSF3, CTHRC1, CXCL1, CXCL2, CXCL3, CXCL5, CXCL8, CXCR4, EGR1, EGR3, EHF, EPCAM, ESM1, FCER1G, FIBIN, FOLR1, FOSB, FOXC2, FPR3, G0S2, GBP5, GLI1, GNA15, GPR183, HAMP, HAS2, HIF3A, HK3, HSD11B1, IFI44L, IL13RA2, IL1B, IL33, INHBE, IRF8, ITGA11, KLF2, KLHDC7B, KMO, KYNU, LILRA6, LILRB2, LILRB4, LILRB5, LYZ, MME, MMP1, MMP3, MMP7, MMP9, MSR1, NCF4, NGEF, NTM, PHLDA1, PTGER2, PTGS2, PTPN22, PTPRC, PTX3, RGCC, RSAD2, SERPINA3, SIGLEC1, SLA, SLAMF8, SLC11A1, SLC44A4, SLC7A11, SOX17, SPI1, SPP1, STAB1, SYK, TNF, TNFAIP6, TNFRSF6B, TREM1, TREM2, TSLP, UCN2, WNT7A, XDH

Column: PATH-242-140-s010.docx-0-Symbol
Caption: necrosis factor (TNF)‐α, TGF‐β1, IL‐1β, hepatocyte growth factor (HGF), and IL‐6 (supplementary material, Table **S4**)  Table S4 Upstream regulators in RNA‐seq data  Click here for additional data file
Genes (5): HGF, IL1B, IL6, TGFB1, TNF

Column: PATH-242-140-s009.docx-0-Symbol
Caption: top 100 downregulated genes in AFMCs is shown in supplementary material, Tables S2 and **S3**  Table S3 Top 100 downregulated genes in RNA‐seq data  Click here for additional data file
Genes (100): ALOX15, ANKRD2, CALB2, CAPN6, CD244, CGN, CLDN15, CLIC5, CLSTN2, CNGB1, CNTN5, CPA4, CPB1, CST6, CTNNA2, CYP17A1, CYP24A1, DLGAP2, ENPP1, ERICH5, EXTL1, FGF9, FLT3, FRY, GKN1, HBD, HBE1, HHIP, HOGA1, HPD, HSD3B1, IGFL2, IGFL3, ILDR2, IRAG1, ISM2, ITGA7, ITIH3, ITLN1, ITM2A, KCNA4, KCNB1, KCNK2, KLHL31, KLK11, KLK5, KLK7, LAMB4, LRP2, MAOB, MGAT4C, MT1F, MT1G, MT1H, MTUS2, MUC19, MYCN, MYL7, MYOZ1, MYOZ2, NOX1, NPHS1, NPR3, NRK, OR51B4, OVCH2, PIP5K1B, PKHD1L1, PODXL, PRG4, PSG9, PTPRZ1, RAB17, RAET1E, REEP1, RGS5, RGS7BP, RSPO1, SBK2, SBSPON, SEL1L2, SELENOP, SERPINE3, SERTM1, SFTPD, SLC27A2, SLC30A2, SLPI, SMPD3, SMTNL2, SPANXC, SPANXN1, SYNPO2L, THBD, TUBB4A, UPK3B, VIPR2, VTN, WNT2B, ZFP42
